Source: Rummagene, which extracts columns of genes from supplementary tables. Genes are given as human symbols even where the study used another organism, and not in the table's order.

Genes (26): NCOA7, S100A10, CCL20, DDX21, BCL2A1, STAT4, KLF6, CPD, CDKN2A, BIRC3, S100A9, JUN, ALB, CDK5RAP2, G0S2, TRIB1, TM4SF1, PTPRC, GLUL, IL6ST, ANXA1, PDZD2, S100A8, PLA2G4A, UPK1B, DDIT4
Column: pone.0064544.pdf-1-Genes

Genes (108): GPR84, TUBA1A, STAT4, CD99, UPK1B, DDIT4, SOWAHC, CD59, TM2D2, OAS1, CETN2, TJP2, UBE2H, TNFSF10, GLUL, BCAT1, ABI3BP, KLF6, SLC51A, IL31RA, TMEM38B, DMBX1, S100A9, RASAL2, XAF1, S100A2, MED21, TMPRSS11D, KLHL6, PLSCR4, BMAL2, CDKN2A, ARRDC3, ALB, G0S2, PHLDA1, IL26, NTAN1, UGCG, S100A8, INSIG1, CFI, BCL2A1, CLEC2B, VWA5A, RGS18, MAN1C1, TRIM22, ABCC9, TM4SF1, S100A10, KIAA1217, LY96, PCGF5, CPD, CCDC80, GBP2, TRIB1, PLA2G4A, KCNN4, RNASE4, PSPH, JUN, SAMD9L, STON1, SLC16A7, SHOC1, PLAAT4, SRP68, TDRD9, ARL4C, STRIP2, PDE8A, DHRS13, DENND1B, CBLB, PIK3AP1, ZNRF1, SAMD9, PTPRC, NFE2, OASL, ANXA1, TXNIP, POU3F2, SAT1, AQP9, ARL6IP5, IL6ST, TRPM8, RCAN2, DDX21, MRS2, MS4A4A, FBXL13, BIRC3, DPY19L1, OTOGL, PDZD2, NCOA7, ZFP36L1, CEBPB, CTH, ACSL1, CCL20, ELAC2, CDK5RAP2, STAMBPL1
Column: pone.0064544.s003.doc-2-Gene_symbol
Caption: isoforms LAP* and LAP into the vector pRRL.PPT.SF.i2GFPp [14] (for details see Methods in **File S1**)  Table S1, S2, S3, S4. Table S1. Indicated primers and probes were combined using the Universal ProbeLibrary System for validation of gene expression regulation by C/EBPβ of the 26 candidate genes by RT-qPCR. All primers were designed for intron-spanning multiplex assays with TBP. * intron-spanning not possible. Table S1: Indicated primers and probes were combined using the Universal ProbeLibrary System for validation of gene expression regulation by C/EBPβ of the 26 candidate genes by RT-qPCR. All primers were designed for intron-spanning multiplex assays with TBP. * intron-spanning not possible. Table S2: Primer sequences to amplify 49 promoter sequences of 11 genes with potential C/EBPβ binding sites applying the QuantiTect Sybr Green PCR Kit. A BCL2A1 promoter sequence without potential C/EBPβ binding site was amplified as negative control (BCL2A1_neg). Table S3: Shown are the 169 significant differentially expressed probe sets (FDR<10%; corresponding to 114 genes) regulated upon C/EBPβ knockdown in the microarray analysis. Linear ratios are indicated (knockdown versus control). Table S4: Selected significantly (p<0.01) enriched GO terms and pathways associated with the set of 114 genes regulated upon C/EBPβ inhibition.(DOC)  Click here for additional data file

Paper: PMC3669320
